Gene lists read by software from the paper's tables and supplementary files (Rummagene). Names were converted to human gene symbols, whatever the organism studied; row order is not kept.

Genes (59): ACKR1, ANOS1, ARL5A, ARL5B, ATP5F1D, AVP, BRAP, C1QBP, CA12, CACNG7, CCDC117, CCN2, CHCHD10, DDAH1, DDX3Y, DNAH8, DUSP1, EIF1AY, FAM171B, FEM1B, FHIP2A, FTCD, GJB2, ICAM1, IRAK3, JUN, KCNC2, KDM5D, KLHDC2, KLHL40, MAFB, MCUR1, NCOR1, NLGN4Y, NOCT, PHLDA1, PNMA1, PPP5C, PRKX, PROS1, PSIP1, RABEP1, RCN2, RNF130, RPS4Y1, RPS4Y2, SFRP2, SPOCK1, STAG3, TBL1Y, TICAM2, TMEM245, TMX4, TUSC1, USP9Y, UTY, ZFY, ZNF467, ZNF800
Column: biomolecules-15-00671.nxml-Table_1-Gene_Symbol

Genes (12): DDX3Y, EIF1AY, KDM5D, NLGN4Y, PRKX, RBMY1B, RPS4Y1, RPS4Y2, TBL1Y, USP9Y, UTY, ZFY
Column: biomolecules-15-00671.nxml-Table_2-Gene_Symbol

Genes (27): ALDH4A1, ARMC10, ASS1, CCZ1, DDX3Y, EIF1AY, FOLR1, IL18BP, KDM5D, KL, LAMC3, MXRA5, NLGN4Y, NR4A1, PPP2R5E, PRKX, PRLR, RHOT1, RPS4Y1, RPS4Y2, SCARB2, TBL1Y, TTLL7, USP48, USP9Y, UTY, ZFY
Column: biomolecules-15-00671.nxml-Table_3-Gene_Symbol

Paper: PMC12109503
